Paper: PMC10133403
Source: Rummagene, which extracts columns of genes from supplementary tables. Genes are given as human symbols even where the study used another organism, and not in the table's order.

Column: vbad047.nxml--Targets
Caption: the publications and Clinicaltrials.gov (https://www.clinicaltrials.gov) for the predicted therapeutic utility of the 69 targets (**Table 1**)  The retrospective validation of the predicted therapeutic targets in the pre-clinical and clinical data spaceADRM1AEBP1AK2ASLATP8B1BARX1BLOC1S2C15orf41C19orf12C2-AS1CCDC115CD79BCHRM1CRNKL1DRD5ECTEDS8EPB41ERLEC1ERVK-19FAM13AGABRA5GABRB3GALTGNPATGRIK1GRM3GRM7GUCY2CH3-3BHBB-LCRHBE1HM13HSD3B7HTR3AIKZF2IL36RNIREB2LAMTOR1LINC01185LMF1NARS1NDUFB2NME8ODAMP3H3PCDH19PILRAPRKG2PYGLRANBP2RHAGSARM1SLC17A7SLC25A13SLC6A5SPAG8SPASTSPATC1LSPNS1STK26SYN3THRSPTRP-AGG2-6UBE2D1UGGT1UROSUSTZDHHC13
Genes (63): LAMTOR1, AEBP1, P3H3, HBE1, VMA22, IREB2, ADRM1, CHRM1, C19orf12, SLC17A7, SPNS1, ZDHHC13, SLC6A5, UBE2D1, ODAM, GUCY2C, IL36RN, PYGL, NDUFB2, UROS, SARM1, DRD5, GRM7, ATP8B1, UGGT1, AK2, HM13, SYN3, GNPAT, GRIK1, PILRA, ERLEC1, PCDH19, CRNKL1, FAM13A, HSD3B7, GABRB3, BLOC1S2, CD79B, H3-3B, PRKG2, GRM3, ASL, RHAG, HTR3A, STK26, EPB41, C1R, CDIN1, UST, IKZF2, GALT, SLC25A13, SPAST, BARX1, SPAG8, GABRA5, THRSP, NME8, NARS1, RANBP2, SPATC1L, LMF1
